Paper: PMC11559054
Source: Rummagene, which extracts columns of genes from supplementary tables. Genes are given as human symbols even where the study used another organism, and not in the table's order.

Column: 12957_2024_Article_3581.nxml-Table_1-Gene; 12957_2024_3581_MOESM1_ESM.xlsx-Supplemental_table_2-Supplemental_Table_2_Protein_expression_and_localization_of_the_indicated_genes_obtained_from_the_Human_Protein_Altas_database
Genes (7): CYB5A CPT1A NDUFC1 ETFB NDUFA6 SDHA SLC25A12

Column: 12957_2024_Article_3581.nxml-Table_2-Gene
Genes (6): GPX4 SDHA ETFB SLC25A12 CPT1A NDUFA6
